Paper: PMC3034111
Source: Rummagene, which extracts columns of genes from supplementary tables. Genes are given as human symbols even where the study used another organism, and not in the table's order.

Column: NIHMS234111-supplement-1.xls-Table_S4-Table_S4_Associations_between_SNPs_and_incident_hypertension_including_SNP-by-fitness; NIHMS234111-supplement-1.xls-Table_S5-Table_S5_Associations_between_SNPs_and_incident_hypertension_including_SNP-by-fitness
Caption: the CEU population according to the International HapMap project Phase 2 release 24 data (**Supplementary Table S1**)
Genes (7): ACE AGT BDKRB2 EDN1 GNB3 NOS3 PPARGC1A

Column: nihms234111.nxml--Blacks_n_1301_295_cases_of_incident_HTN_157_in_low_fitness_group_138_in_high_fitness_group
Caption: fitness level on the risk of incident hypertension in both black and white participants (**Table 4**)  Nominally significant results for SNP-by-baseline fitness interactions on risk of incident hypertension, by race: the CARDIA Fitness StudyGeneAGTNOS3BDKRB214ACEWhites, n =1362, 146 cases of incident HTN: 83 in low fitness group, 63 in high fitness groupPPARGC1A4EDN1
Genes (6): ACE AGT BDKRB2 EDN1 NOS3 PPARGC1A
